Paper: PMC8099827
Source: Rummagene, which extracts columns of genes from supplementary tables. Genes are given as human symbols even where the study used another organism, and not in the table's order.

Column: 125_2021_5428_MOESM2_ESM.xlsx-ESM_T2-Unnamed_1; 125_2021_5428_MOESM2_ESM.xlsx-ESM_T3-Unnamed_5
Caption: Type **1**  (XLSX 43 kb)
Genes (35): RABEP2 CRTC1 NAT9 RBPJ ACTN1 PLCB3 NUDT6 BCL11A CLYBL ZNF76 PPARG ANKEF1 LDLRAD4 TMEM160 PABPC4 LIF ZBTB20 GLIS3 SRGAP2 FAH NEUROD2 INS CTIF LMO7 PGM1 KCNQ1 RASGRP1 AFF3 BBS7 TMEM129 CENPW NFE2L1 NADK2 YPEL2 PIGC
